Paper: PMC12484825
Gene lists read by software from the paper's tables and supplementary files (Rummagene). Names were converted to human gene symbols, whatever the organism studied; row order is not kept.

Column: 43856_2025_1118_MOESM1_ESM.pdf-12-Antigen_processing
Genes (20): PSME1, CALR, TAPBPL, HLA-A, ERAP1, PSMB9, TAPBP, HSP90AB1, CANX, ERAP2, RFX5, PSME2, B2M, PSMB10, TAP1, PSME3, TAP2, HLA-B, HLA-C, PDIA3

Column: 43856_2025_1118_MOESM1_ESM.pdf-12-Unnamed_0
Genes (13): STAT1, VSIR, SOCS1, JAK2, IFNGR1, JAK1, IFNG, TIGIT, PIAS4, TRIM63, IFNGR2, CTLA4, BTLA

Column: 43856_2025_1118_MOESM1_ESM.pdf-12-Unnamed_1
Genes (14): CCR4, TCF12, CXCL10, APC2, EGFR, VEGFA, SOX11, SOX2, MYC, EFNB3, PTEN, HNF1A, CCR7, WNT7B

Column: 43856_2025_1118_MOESM1_ESM.pdf-12-DNA_damage
Genes (9): POLE, GOSR1, FANCE, BRCA1, ERCC2, BRCA2, CASP8, ATM, ADO

Column: 43856_2025_1118_MOESM1_ESM.pdf-13-Unnamed_2
Genes (9): PIAS4, PTEN, NLRC5, ATM, RFX5, BRCA2, HLA-A, CALR, HLA-C

Column: 43856_2025_1118_MOESM1_ESM.pdf-14-Unnamed_1
Genes (9): HLA-B, B2M, TAP1, NLRC5, PIAS4, HLA-A, CALR, PSMB9, HLA-C
